Paper: PMC13505541
Source: Rummagene, which extracts columns of genes from supplementary tables. Genes are given as human symbols even where the study used another organism, and not in the table's order.

Column: v1.xml-Table_2-Gene
Genes (9): CASP3, TNF, EGFR, JUN, IL6, TP53, VEGFA, STAT3, AKT1

Column: v1.xml-Table_3-Protein_Target; v1.xml-Table_4-Protein
Genes (10): TNF, IL6, AKT1, IL1B, TP53, STAT3, CASP3, JUN, EGFR, VEGFA

Column: v1.xml-Table_5-Target_Protein
Genes (8): TNF, TP53, CASP3, AKT1, EGFR, IL6, JUN, STAT3
